Paper: PMC7857060 (part 2 of 3)
Source: Rummagene, which extracts columns of genes from supplementary tables. Genes are given as human symbols even where the study used another organism, and not in the table's order.

Column: mmc5.xlsx-TV_vs_V--Unnamed_16
Caption: See also Figure S4 and Tables S4 and **S5**  Table S5. Virus-positive cells (from BALF) compared with virus-negative cells from PBMCs and BALF, related to Figure 4
Genes (1462): AACS, AAK1, ABHD14B, ABI3, ABL2, ABLIM1, ABTB1, ACAP1, ACAP2, ACP1, ACP5, ACSL1, ACSL3, ACSL4, ACTB, ACTG1, ACTN1, ADAM19, ADAR, ADD3, ADGRG1, ADISSP, ADRB2, AFF1, AGO2, AGO4, AGPAT3, AGTPBP1, AHCYL1, AHI1, AHNAK, AIP, AKIRIN1, ALCAM, ALDOA, ALG13, ALKBH7, ALOX5AP, ANK3, ANKFY1, ANKH, ANKIB1, ANKRD12, ANKRD13A, ANKRD28, ANKRD36B, ANKRD44, ANKZF1, ANP32A, ANP32B, ANTXR2, ANXA1, ANXA11, ANXA2, ANXA5, ANXA6, AOAH, AP1AR, AP1G1, APEX1, APH1A, APLP2, APMAP, APOBEC3A, APOBEC3H, APOC1, APOE, APOL1, APOL6, APRT, AQP3, AQP9, ARAP2, ARF1, ARF5, ARF6, ARFGAP2, ARHGAP15, ARHGAP18, ARHGAP4, ARHGAP9, ARHGDIA, ARHGDIB, ARHGEF1, ARHGEF26, ARID3A, ARID5B, ARIH1, ARL2BP, ARL4C, ARL5A, ARL6IP4, ARL6IP5, ARPC2, ARPC3, ARPC5L, ARRB2, ARRDC1, ASB8, ASCC2, ATAD5, ATF3, ATF4, ATF5, ATF6B, ATM, ATOSA, ATOX1, ATP13A3, ATP2A2, ATP2C1, ATP5F1B, ATP5F1C, ATP5F1D, ATP5MC2, ATP5PB, ATP6AP2, ATP6V0E2, ATP6V1B2, ATP6V1C1, ATXN1, AUTS2, AVL9, AXL, AZI2, B2M, B4GALT5, BAK1, BAP1, BBLN, BCAP31, BCAS2, BCL2A1, BCL2L11, BCL3, BDP1, BEX3, BHLHE40, BICDL1, BIN1, BIN2, BLM, BLTP3B, BLVRA, BLVRB, BRI3, BRK1, BROX, BSG, BST2, BTBD7, BTBD9, BTF3, BTG1, BTG2, BZW1, C11orf21, C12orf57, C12orf75, C19orf53, C1QA, C1QB, C1QC, C1orf162, C1orf21, C3AR1, C6orf62, C9orf78, CA5B, CAB39, CACNA1A, CALCOCO1, CALM1, CALM3, CALR, CAMK2G, CAMK4, CAMLG, CAP1, CAPG, CAPZB, CASP1, CASP3, CAST, CBLB, CCDC12, CCDC144A, CCDC170, CCDC59, CCDC69, CCDC85B, CCDC88A, CCDC88C, CCL2, CCL3, CCL3L1, CCL4, CCL7, CCL8, CCM2, CCND3, CCNG1, CCNH, CCNI, CCNT1, CCR1, CCR5, CCR7, CCT2, CCT3, CCT4, CD151, CD163, CD164, CD247, CD27, CD2AP, CD300A, CD37, CD38, CD3D, CD3E, CD3G, CD40LG, CD47, CD48, CD5, CD52, CD59, CD63, CD68, CD69, CD81, CD8B, CD9, CDC25B, CDC37, CDC42SE1, CDKN1A, CDKN1B, CDKN2D, CDV3, CEBPB, CEBPD, CENPC, CENPK, CEP43, CEP78, CEP89, CERKL, CERT1, CFAP69, CFL1, CFLAR, CGAS, CHCHD2, CHMP1B, CHMP5, CHMP7, CHST11, CIITA, CIMAP1B, CIRBP, CISD2, CKS1B, CLASP1, CLDN11, CLDND1, CLPP, CMC1, CMIP, CMPK2, CMTM6, CMTR1, CNBP, CNN2, CNOT6L, CNOT7, CNP, CNPPD1, CNST, COMMD6, COPS8, COPS9, CORO1A, CORO1B, COTL1, COX14, COX17, COX4I1, COX7A2L, COX7C, COXFA4L3, CPNE3, CPPED1, CPSF2, CPSF6, CRBN, CREG1, CREM, CRIP1, CRLF3, CSDE1, CSK, CST3, CST7, CSTB, CSTF3, CTBP1, CTLA4, CTNNA1, CTSB, CTSD, CTSH, CTSL, CTSW, CTSZ, CUL5, CUTA, CX3CR1, CXCL10, CXCL16, CXCR6, CYCS, CYFIP2, CYSTM1, CYTH1, CYTH4, CYTIP, DAD1, DAPP1, DAZAP2, DBNL, DCAF11, DDIT4, DDOST, DDX18, DDX24, DDX39A, DDX46, DDX5, DDX60, DDX60L, DEF6, DEFB1, DELE1, DENND1C, DERL1, DGKD, DGKZ, DHRS7, DHX58, DNAJB1, DNAJC13, DNAJC19, DNAJC5, DNAJC8, DNPH1, DOCK5, DOK2, DOT1L, DPP7, DPPA4, DRAM1, DSE, DSTN, DTX3L, DUSP1, DUSP16, DUSP2, DUSP4, DUSP5, DUSP6, DYNLT1, ECD, ECHDC2, ECPAS, EDEM1, EDF1, EEF1A1, EEF1B2, EEF1D, EEF1G, EEF2, EID1, EIF1, EIF2AK2, EIF2S3, EIF3D, EIF3E, EIF3F, EIF3G, EIF3H, EIF3I, EIF3K, EIF3L, EIF3M, EIF4A1, EIF4A2, EIF4B, EIF4EBP1, EIF4H, EIF5A, ELL2, ELOVL6, EMC4, EMD, EML6, EMP1, EMP2, EMP3, EPB41, EPC1, EPRS1, EPSTI1, ERGIC1, ERI1, ERN1, ERP29, ESYT1, ETV7, EVI2A, EVL, EXOSC6, EYA3, EZH2, FABP5, FAM120A, FAM162A, FAM174C, FAM177A1, FAM241A, FAU, FBL, FCER1G, FCGR2A, FCGRT, FCMR, FCRL6, FERMT3, FGF23, FGFBP2, FIS1, FKBP15, FKBP8, FLI1, FLNA, FLOT1, FLOT2, FLT3LG, FNBP4, FNDC3A, FNDC3B, FNIP2, FOXJ3, FOXO1, FOXP1, FPR3, FRMD4B, FTL, FURIN, FUS, FXYD5, FYB1, FYRD1, G6PD, GABARAP, GALM, GALNT1, GALNT10, GBP1, GBP2, GBP4, GBP5, GCC2, GCH1, GCNT1, GDAP2, GGNBP2, GHITM, GIMAP7, GK, GLG1, GLS, GLTP, GLUL, GMFB, GMFG, GMPR2, GNA13, GNB1, GNE, GNG2, GNG5, GNLY, GOLGA7, GOPC, GPAA1, GPATCH2L, GPM6A, GPM6B, GPR171, GPR174, GPSM3, GRAP2, GRINA, GRK6, GRN, GRPEL1, GSTK1, GSTO2, GTF2A2, GTF2H3, GTF3A, GYPC, GZMA, GZMH, GZMM, H1-3, H3-3A, H3-3B, H4C3, HADHA, HAPLN3, HAVCR2, HCFC1R1, HCLS1, HCST, HDAC1, HDDC2, HDGF, HDLBP, HECA, HELZ2, HERC2, HERC5, HERC6, HIGD2A, HINFP, HINT1, HIPK1, HLA-C, HLA-DPA1, HLA-DRA, HLA-DRB5, HLA-E, HLA-F, HMGB2, HMGCR, HMGN3, HMGN4, HMOX1, HMOX2, HNRNPA0, HNRNPA1, HNRNPA2B1, HNRNPDL, HNRNPH1, HNRNPR, HOPX, HPGD, HPS1, HSBP1, HSD17B11, HSH2D, HSP90AB1, HSPA8, HYCC2, ICAM2, ICAM3, IDH3G, IER2, IFI16, IFI27, IFI35, IFI44, IFI44L, IFI6, IFIH1, IFIT1, IFIT2, IFIT3, IFIT5, IFITM1, IFITM3, IFNGR2, IGBP1, IGSF6, IKZF1, IL16, IL18RAP, IL1RN, IL27RA, IL2RA, IL32, IL4I1, ILF2, INO80E, INPP4B, INTS6, IRAK1, IRF4, IRF7, ISCU, ISG15, ISG20, ITGA1, ITGA4, ITGAE, ITGAX, ITGB1BP1, ITGB2, ITGB7, ITM2A, ITM2B, ITPRIP, JAK1, JAZF1, JCHAIN, JMJD1C, JTB, JUN, JUNB, JUND, KAT7, KDM2A, KDSR, KIF1B, KIF2A, KLF12, KLF2, KLF3, KLF6, KLHDC3, KLLN, KLRB1, KLRF1, KLRG1, KYNU, LACTB, LAG3, LAIR2, LAMP3, LAMTOR4, LAP3, LAPTM5, LAT, LBH, LCK, LCP1, LDHB, LDLRAD4, LDLRAP1, LEF1, LGALS3, LGALS3BP, LGALS9, LGMN, LILRB4, LIMD2, LIME1, LIMK1, LITAF, LMBRD1, LMNB1, LMO4, LSM3, LSP1, LTB, LUC7L3, LY6E, LY9, LY96, LYAR, LYN, M6PR, MAD1L1, MAF, MAF1, MAFB, MAL, MAPK1, MAPRE2, MARCKS, MARCKSL1, MATK, MAVS, MAX, MBP, MCMBP, MCOLN2, MCRIP1, MCUB, MDM2, ME2, MEAF6, MED13, MED30, METRNL, METTL26, MFF, MFHAS1, MFNG, MGAT4A, MIB2, MICOS13, MIF, MLKL, MLLT11, MNDA, MOAP1, MOB2, MORC3, MORF4L1, MOV10, MPHOSPH6, MPHOSPH8, MPP1, MPPE1, MPV17L, MRPL11, MRPL30, MRPL43, MRPL44, MRPS18C, MRPS24, MRPS30, MS4A4A, MS4A7, MSI2, MSMB, MT-ATP6, MT-CO1, MT-CO2, MT-CYB, MT-ND1, MT-ND2, MT-ND3, MT-ND4, MT-ND4L, MT-ND5, MT-ND6, MT1E, MT1X, MT2A, MTA2, MTHFD2, MTPN, MVP, MX1, MX2, MXRA7, MYBL1, MYH9, MYNN, MYO10, MYO15A, MYO18A, MYO1G, N4BP1, NAA16, NAAA, NABP1, NACA, NADK, NAMPT, NAP1L4, NBDY, NBN, NCBP2AS2, NCF1, NCF4, NCR3, NDE1, NDEL1, NDFIP1, NDUFAF8, NDUFB7, NDUFB9, NDUFV1, NDUFV3, NELL2, NEMF, NENF, NEU1, NFATC3, NFE2L1, NFIL3, NFKBIA, NGDN, NHERF1, NHP2, NIBAN1, NICOL1, NIPAL3, NKG7, NLRP1, NMD3, NME4, NMI, NMRAL1, NOG, NOL11, NOP10, NOP53, NOSIP, NOTCH1, NPC1, NPIPB5, NPLOC4, NPM1, NPRL2, NPTN, NR4A2, NRDE2, NSA2, NT5C3A, NT5DC1, NUCB1, NUCKS1, NUCLEOLIN, NUDT14, NUDT22, NUPR1, NXT1, OAS1, OAS2, OAS3, OASL, OLA1, OPHN1, ORMDL3, OSER1, OST4, OTUB1, OTUD1, OTUD4, OVCA2, OXA1L, OXLD1, P2RX4, P2RY8, PAAF1, PABPC1, PAG1, PAIP2, PANK2, PANK3, PARD6B, PARK7, PARP10, PARP12, PARP14, PARP4, PARP8, PARP9, PATL2, PCBD1, PCBP2, PCED1B, PCIF1, PCNA, PDCD6, PDE4B, PDE4DIP, PDIA3, PDLIM2, PDXK, PEBP1, PER1, PERP, PEX2, PFDN5, PFKFB3, PFN1, PGAP1, PGD, PHB2, PHF1, PHF20, PHTF1, PIAS1, PIGC, PIK3C2A, PIK3IP1, PIM3, PIP4K2A, PISD, PITPNC1, PKN1, PLAAT4, PLAC8, PLAG1, PLAUR, PLCB2, PLEK, PLEKHB2, PLEKHG2, PLEKHJ1, PLEKHM2, PLEKHO1, PLIN3, PLSCR1, PLSCR3, PML, PMPCB, PMS1, PNISR, PNN, PNPLA2, PNPT1, PNRC1, PNRC2, POLE, POLR2C, POLR2E, POLR2L, POLR3GL, POMP, PPARA, PPBP, PPDPF, PPFIA1, PPIB, PPIF, PPIH, PPM1N, PPP1CA, PPP1R14B, PPP1R15A, PPP1R2, PPP2R1A, PPP2R2B, PPP3CC, PRDM1, PRDX2, PRDX3, PRKCB, PRKCH, PRKCQ, PRMT1, PRMT2, PRPF8, PRR13, PRRC2C, PRSS23, PSIP1, PSMA2, PSMA4, PSMB10, PSMD2, PSMD7, PSME1, PSTPIP1, PTGDR, PTGIR, PTMS, PTPN4, PTPN6, PTPRCAP, PTPRJ, PTRHD1, PXN, PYHIN1, QKI, R3HDM4, RAB11B, RAB1B, RAB21, RAB37, RAB8B, RABGAP1L, RAC1, RAC2, RACK1, RAD23A, RALA, RALY, RANGRF, RAP1GAP2, RASA3, RASGEF1B, RASGRP2, RASSF1, RBIS, RBL2, RBM3, RBM39, RBM47, RBM48, RBMX, RBX1, RCC1, RCSD1, RDX, REC8, REEP3, REL, RELCH, RELT, REX1BD, RGL4, RGS1, RGS10, RGS16, RHOA, RHOF, RHOH, RIC3, RIC8A, RIGI, RIOK3, RIPOR2, RNASEK, RNASET2, RNF125, RNF126, RNF166, RNF167, RNF19A, RNF19B, RNF213, RNF216, RNPC3, RNPS1, ROMO1, RPIA, RPL10, RPL10A, RPL11, RPL12, RPL13, RPL13A, RPL14, RPL15, RPL17, RPL18, RPL18A, RPL19, RPL21, RPL22, RPL22L1, RPL23, RPL23A, RPL24, RPL26, RPL27, RPL27A, RPL28, RPL29, RPL3, RPL30, RPL31, RPL32, RPL34, RPL35, RPL35A, RPL36, RPL36A, RPL37, RPL37A, RPL38, RPL39, RPL4, RPL41, RPL5, RPL6, RPL7, RPL7A, RPL8, RPL9, RPLP0, RPLP1, RPLP2, RPN2, RPS11, RPS12, RPS13, RPS14, RPS15, RPS15A, RPS16, RPS18, RPS19, RPS2, RPS20, RPS21, RPS23, RPS24, RPS25, RPS26, RPS27, RPS27A, RPS27L, RPS28, RPS29, RPS3, RPS3A, RPS4X, RPS4Y1, RPS5, RPS6, RPS6KA1, RPS6KA5, RPS7, RPS8, RPS9, RPSA, RRAGC, RRP1B, RSAD2, RSL1D1, RSL24D1, RSRP1, RTP4, RWDD1, RWDD3, RYR3, S100A10, S100A11, S100A4, S100A6, S1PR1, S1PR4, S1PR5, SAFB2, SAMD3, SAMD4B, SAMD9, SAMD9L, SAMHD1, SAMSN1, SARAF, SASH3, SAT1, SBDS, SBNO2, SCAMP2, SCAND1, SCARB2, SCGB1A1, SCGB3A1, SCML4, SCP2, SDCBP, SDR39U1, SEC24D, SEC61G, SECISBP2, SEL1L3, SELENOM, SELENOW, SELL, SEM1, SENP7, SEPTIN1, SEPTIN6, SEPTIN7, SEPTIN9, SERBP1, SERINC1, SERPINA1, SERPING1, SERTAD1, SESN3, SF1, SF3A1, SF3B1, SFMBT2, SGK1, SGPL1, SH3BGRL, SH3BGRL3, SH3BP1, SH3BP5, SH3KBP1, SH3YL1, SHARPIN, SHPRH, SIGIRR, SIPA1L1, SIRT2, SIT1, SKAP1, SKIC8, SKIL, SKP1, SLAMF7, SLC11A1, SLC11A2, SLC16A3, SLC16A7, SLC1A4, SLC1A5, SLC25A24, SLC25A28, SLC25A3, SLC25A45, SLC25A5, SLC25A6, SLC2A3, SLC31A1, SLC35E1, SLC38A2, SLC3A2, SLC44A2, SLC6A6, SLC71A2, SLC7A5, SLIRP, SLITRK2, SLPI, SMAD7, SMARCC2, SMCHD1, SMDT1, SMG1, SMIM10L1, SNRPA, SNRPA1, SNRPC, SNRPD1, SNRPD2, SNRPF, SNRPG, SNRPN, SNX10, SNX27, SNX9, SOCS1, SOD1, SON, SORL1, SOS1, SPATS2L, SPCS1, SPI1, SPN, SPON2, SPP1, SPPL3, SPSB3, SPTLC2, SREBF2, SRGAP2, SRGN, SRM, SRPRA, SRRM1, SRSF1, SRSF10, SRSF3, SRSF5, SSBP2, SSBP4, SSH1, SSR2, SSR3, SSRP1, ST13, ST3GAL5, ST6GAL1, STAM2, STAT1, STAT2, STK10, STK26, STK38, STMN3, STOM, STRAP, STX11, STX8, SUB1, SULT1A1, SUN2, SYF2, SYNE1, SYTL1, TACC2, TADA3, TAF11, TAF7, TAGAP, TAGLN2, TANK, TAP2, TBC1D10C, TBK1, TBL1X, TC2N, TCEA1, TCF25, TCF7, TCP11L2, TECR, TENT5A, TERF2IP, TES, TESPA1, TEX264, TFAM, TFDP2, TFE3, TGFBR3, TGOLN2, TGS1, THAP7, THEM4, THUMPD1, TKT, TLE5, TM9SF3, TMA7, TMC6, TMC8, TMED4, TMED9, TMEM109, TMEM131L, TMEM140, TMEM230, TMEM243, TMEM245, TMEM259, TMEM33, TMEM43, TMEM45A, TNFRSF14, TNFRSF18, TNFRSF4, TNFSF10, TNFSF13B, TNIK, TNRC6C, TOMM20, TOMM22, TOMM7, TPM3, TPMT, TPST2, TPT1, TRABD2A, TRAF1, TRAF3IP3, TRAFD1, TRANK1, TRAPPC6A, TRIB1, TRIM21, TRIM22, TRIM25, TRIM26, TRIM33, TRIM38, TRIP12, TRMT1L, TRPS1, TSC1, TSC22D3, TSC22D4, TSEN54, TSPAN32, TSPO, TSPYL1, TSR2, TSTD1, TTC3, TTC38, TUBA1A, TUBA4A, TUFM, TXK, TXLNA, TXN, TXNDC17, TXNIP, TYMP, UBA52, UBA6, UBAC2, UBALD2, UBC, UBE2D2, UBE2G2, UBE2L6, UBE2Z, UBXN1, UBXN6, UCP2, UFC1, UGP2, UNC93B1, UPF2, UPP1, UQCC2, UQCRB, UQCRC2, UQCRFS1, UQCRH, USHBP1, USP18, USP34, USP36, USP9Y, UTS2, UXT, VAMP2, VAMP8, VASP, VAV1, VCP, VDAC2, VMP1, VPS28, VPS51, VSIR, WARS1, WAS, WASF2, WASHC4, WDFY1, WDR1, WDR37, WFDC2, WIPF1, XAF1, XIAP, XPA, XRCC5, XRCC6, XRN1, YBX1, YBX3, YIPF4, YPEL5, YTHDC2, YWHAH, YWHAQ, YWHAZ, ZAP70, ZBED4, ZBP1, ZBTB20, ZC3H15, ZCCHC2, ZCCHC7, ZFP36, ZFP36L2, ZFYVE21, ZFYVE26, ZMAT2, ZNF22, ZNF267, ZNF331, ZNF394, ZNF397, ZNF428, ZNF430, ZNF800, ZNF83, ZNF831

Column: mmc5.xlsx-NKV_vs_V--Unnamed_7
Caption: See also Figure S4 and Tables S4 and **S5**  Table S5. Virus-positive cells (from BALF) compared with virus-negative cells from PBMCs and BALF, related to Figure 4
Genes (1336): AAMP, AASDHPPT, ABCB1, ABTB1, ACAA1, ACAP2, ACD, ACOT8, ACP5, ADAM10, ADAM8, ADAP1, ADAR, ADGRG3, ADH5, ADI1, ADPRS, AFG3L2, AGK, AGO3, AIF1, AIMP1, AIMP2, AK2, AKIRIN1, ALDOA, ALOX5AP, AMD1, ANAPC11, ANKRD28, ANKRD44, ANTKMT, ANXA2R, ANXA6, ANXA7, AP1G1, AP1G2, APEH, APH1A, APMAP, APOBEC3G, APOC1, APOL1, APOL6, APOOL, APRT, ARAF, AREG, ARF1, ARF4, ARF5, ARHGAP25, ARHGAP30, ARHGAP45, ARHGAP9, ARHGDIA, ARHGDIB, ARHGEF1, ARHGEF12, ARHGEF3, ARID1B, ARID5A, ARL2BP, ARL6IP4, ARL6IP5, ARL6IP6, ARLN, ARPC2, ARPC3, ARPC5, ARPC5L, ARRDC3, ATG12, ATG5, ATP5F1A, ATP5F1C, ATP5MC2, ATP5MC3, ATP5PD, ATP5PF, ATP5PO, ATP6V0C, ATP6V0E1, ATP6V1F, ATP6V1G1, ATP8B2, ATP8B4, ATRIP, ATXN1, AUP1, AXL, AZI2, B2M, B3GNT2, B4GALT3, BACH2, BAG1, BAG6, BAK1, BANF1, BAX, BBLN, BBX, BCL11B, BFAR, BHLHE40, BICDL1, BID, BIN1, BIN2, BIRC3, BLOC1S4, BMS1, BOLA3, BORCS6, BRK1, BSG, BST2, BTBD9, BTF3, BTG1, BTG2, BTN3A2, BTN3A3, BUD31, C11orf58, C11orf98, C19orf53, C1D, C1GALT1, C1QBP, C1orf21, C21orf91, C2orf68, C9orf78, CACNA1A, CALCOCO1, CALCOCO2, CALR, CAMK4, CAMLG, CAP1, CAPNS1, CARD16, CARD19, CASP1, CASP4, CCDC107, CCDC12, CCDC59, CCDC85B, CCL2, CCL3, CCL5, CCND2, CCND3, CCNDBP1, CCNK, CCT7, CCZ1, CD164, CD24, CD247, CD27, CD300A, CD320, CD37, CD38, CD3D, CD3E, CD3G, CD44, CD48, CD52, CD53, CD58, CD6, CD63, CD69, CD7, CD74, CD82, CD8A, CD8B, CD96, CD99, CDC42EP3, CDC42SE1, CDK13, CDK2AP2, CDKN2D, CEBPD, CERKL, CERS2, CFAP251, CGGBP1, CHCHD3, CHD1, CHD6, CHIC2, CHST12, CIAO2A, CIAO2B, CIRBP, CISH, CLEC2B, CLIC1, CLIC3, CLINT1, CLN5, CLPB, CLSTN3, CLTB, CMC1, CMPK2, CMTM3, CMTM6, CMTR1, CNBP, CNOT6L, CNPY3, COA6, COMMD6, COPE, COPS5, COPS6, CORO7, COX16, COX5A, COX6A1, COX7A2L, COX7C, COXFA4, CPNE1, CPSF2, CRBN, CREM, CRIP1, CSNK2A2, CSNK2B, CSRNP1, CST7, CSTB, CTBP1, CTLA4, CTSC, CTSD, CTSW, CUL1, CUTA, CXCL8, CXCR3, CYB5R3, CYC1, CYCS, CYRIB, CYTIP, CZIB, DAD1, DAZAP2, DBI, DCAF6, DCAF7, DCP1A, DCTN2, DCUN1D1, DCXR, DDA1, DDIT4, DDOST, DDX19A, DDX24, DDX39A, DDX46, DDX60, DDX60L, DEF6, DEK, DENND2D, DGCR6L, DGUOK, DHRS3, DHRS7, DHX58, DNAJA1, DNAJB1, DNAJB6, DNAJC1, DNAJC15, DNAJC19, DNAJC4, DNAJC9, DNPEP, DOCK8, DPP7, DPYD, DR1, DRAP1, DTX3L, DUSP16, DUSP2, DYNLT1, EAPP, ECH1, ECHS1, EDF1, EEF1A1, EEF1B2, EEF1D, EEF1G, EEF2, EFCAB14, EIF1, EIF2AK2, EIF3D, EIF3F, EIF3G, EIF3H, EIF3I, EIF3K, EIF4H, EIF5, ELF1, ELK3, ELMO2, ELOF1, EMC6, EMC8, EMD, EMP3, EMX2, ENDOD1, ENSA, EOMES, EPB41, EPN1, EPSTI1, ERGIC1, ERLEC1, ERP29, ETFRF1, EVL, EXOSC6, FABP5, FAM110A, FAM3C, FARSA, FASLG, FAU, FBXO6, FBXO7, FCER1G, FCGR3A, FCMR, FDFT1, FDPS, FDX1, FES, FGD3, FGF23, FGFR1OP2, FHL3, FIP1L1, FKBP11, FKBP2, FKBP5, FKBP8, FLOT1, FNBP4, FOS, FOXK1, FOXO1, FRK, FTH1, FXYD3, FXYD5, FYTTD1, G6PD, GABARAP, GABARAPL2, GADD45B, GAPDH, GATA3, GBP1, GBP4, GBP5, GCC2, GCH1, GCHFR, GCNT1, GFUS, GGCT, GHITM, GIMAP1, GIMAP2, GIMAP4, GIMAP6, GIMAP7, GLIPR2, GMFB, GMFG, GNB2, GNG10, GNG2, GNG5, GNPTG, GOLGA7, GOLPH3, GORASP2, GOT2, GPALPP1, GPM6A, GPR174, GPR65, GPR85, GPSM3, GPX4, GSTK1, GSTP1, GTF2B, GTF2F1, GUSB, GYG1, GYPC, GZMA, GZMB, H1-10, H2AC19, H3-3A, H4C3, HAPLN3, HAPSTR1, HAUS3, HAVCR2, HAX1, HCLS1, HCST, HEBP2, HELZ2, HERC5, HERPUD2, HIF1A, HIGD2A, HINT1, HIPK1, HLA-A, HLA-B, HLA-C, HLA-DPA1, HLA-DPB1, HLA-DQB1, HLA-DRB5, HLA-E, HLA-F, HM13, HMGB2, HMGB3, HMGN1, HMGN3, HMGN4, HNRNPA0, HNRNPF, HNRNPH1, HNRNPK, HNRNPL, HOPX, HOXB2, HSBP1, HSH2D, HSP90AB1, HSPA1A, HSPA8, HYCC2, IAH1, ICAM2, ICAM3, ICE1, ID2, IDH2, IDI1, IER2, IER3, IFI16, IFI27, IFI35, IFI44, IFI44L, IFI6, IFIH1, IFIT1, IFIT2, IFIT3, IFIT5, IFITM1, IFITM3, IGFBP7, IGFLR1, IKBIP, IKBKG, IL10RA, IL12RB2, IL15RA, IL16, IL17RA, IL18RAP, IL27RA, IL2RB, ILF2, ILK, ING4, INO80E, INPP5D, IRF1, IRF2, IRF7, ISCU, ISG15, ISG20, ITGA5, ITGAX, ITGB1, ITGB2, ITGB7, ITM2A, ITM2B, ITM2C, IVNS1ABP, JAK1, JTB, JUN, JUNB, JUND, KANSL1, KAT7, KBTBD2, KDELR2, KDM1A, KHDRBS1, KIAA0040, KIAA0586, KIR2DL1, KIR2DL3, KIR2DL4, KLLN, KLRB1, KLRC1, KLRC3, KLRD1, KLRF1, KRAS, KRCC1, KRT10, KRTCAP2, KTN1, KXD1, L3HYPDH, LAG3, LAGE3, LAIR2, LAMP1, LAMP3, LAMTOR5, LAP3, LAPTM4A, LASP1, LAT2, LCLAT1, LCMT1, LCOR, LCP1, LCP2, LDLRAD4, LGALS9, LIMD2, LMO4, LNPEP, LNPK, LPIN2, LRPAP1, LRRC75A, LRRC8C, LRRK1, LSM1, LSM2, LSM3, LSM4, LSM6, LSP1, LTAP1, LTB, LUC7L3, LY6E, LYN, LYSMD2, M6PR, MAD2L2, MAF, MAF1, MAGED2, MAGOH, MAP1LC3B, MAP3K8, MAPRE2, MAT2A, MAT2B, MATK, MBD1, MBD2, MBP, MCL1, MCUB, MCUR1, MDH2, MDM2, MDM4, MEA1, MEAF6, MED10, MED8, MEF2A, MESD, METRNL, METTL26, METTL9, MGAT1, MIB2, MICB, MIEN1, MIER1, MIF, MIF4GD, MKRN1, MLF2, MMADHC, MMS22L, MOB2, MPC2, MPG, MPV17L, MRFAP1, MRPL14, MRPL17, MRPL32, MRPL37, MRPS18C, MRPS21, MRPS6, MRPS7, MSMB, MSN, MT-ATP6, MT-CO1, MT-CO2, MT-CO3, MT-CYB, MT-ND1, MT-ND2, MT-ND3, MT-ND4, MT-ND4L, MT-ND5, MT-ND6, MT1E, MT1G, MT1X, MTA2, MTDH, MTG1, MTHFS, MTPN, MUC1, MX1, MX2, MYCBP2, MYD88, MYDGF, MYL12A, MYL12B, MYL6, MYO10, MZT1, N4BP1, NACA, NAE1, NAPA, NBDY, NBPF19, NCAM1, NCBP2AS2, NCOR2, NCR1, NCR3, NDUFA11, NDUFA13, NDUFA3, NDUFAF3, NDUFB11, NDUFB2, NDUFB4, NDUFB8, NDUFC2, NDUFS5, NDUFS8, NDUFV1, NDUFV2, NDUFV3, NFATC2, NFIL3, NGLY1, NHERF1, NHP2, NIPA2, NKG7, NME2, NMI, NMRK1, NOP53, NOSIP, NPEPPS, NR1H2, NR3C1, NSA2, NSL1, NT5C, NT5C3A, NUB1, NUCB2, NUDT14, NUDT16L1, NUDT22, NUMA1, NUP62, NUPR1, OAS1, OAS2, OAS3, OASL, OAZ1, OCIAD1, OCIAD2, ODF2L, OFD1, OGFR, OPHN1, ORC6, OSBPL8, OST4, OSTC, OSTF1, OTUB1, OVCA2, OXA1L, P2RX4, P4HB, PAIP2, PALM2AKAP2, PANK2, PARD6B, PARP10, PARP12, PARP8, PARP9, PAXX, PCBP1, PCDH9, PCED1B, PCGF5, PCLAF, PCMTD1, PDCD2, PDCD5, PDCD6, PDE3B, PDGFA, PDHA1, PDIA3, PDIA6, PEF1, PELI1, PEX16, PFDN1, PFDN5, PFKL, PGK1, PGLS, PGM1, PHB1, PHB2, PHF11, PHF14, PHKG2, PHYKPL, PIGN, PIK3AP1, PIK3C3, PIK3R1, PIN1, PITHD1, PITPNB, PLAAT3, PLAAT4, PLAUR, PLCG2, PLEK, PLEKHG2, PLP2, PLSCR1, PML, PMS2, PNISR, PNKD, PNN, PNPT1, PNRC1, PNRC2, POLD4, POLR1H, POLR2K, POLR3GL, PPARA, PPDPF, PPIA, PPIB, PPID, PPIH, PPM1K, PPP1CA, PPP1R11, PPP1R12A, PPP1R15A, PPP1R2, PPP1R35, PPP2R1A, PPP2R2B, PPP2R5C, PPP3CC, PPP6C, PQBP1, PRELID1, PRF1, PRKACB, PRKCH, PRKX, PRMT2, PRMT2IP, PRPF31, PRPF6, PRPF8, PRR13, PSMA2, PSMA6, PSMA7, PSMB10, PSMB3, PSMB6, PSMB8, PSMB9, PSMC1, PSMC3, PSMC5, PSMD2, PSME1, PSME2, PSMF1, PSTPIP1, PTGER2, PTMA, PTPN1, PTPN4, PTPN6, PTPN7, PTPRCAP, PTRHD1, PYHIN1, PYURF, R3HDM2, RAB11B, RAB14, RAB1B, RAB24, RAB29, RAB2A, RAB5A, RAB7A, RAB8A, RAB8B, RABAC1, RABGAP1L, RABL2B, RAC2, RACK1, RAD23A, RALA, RALB, RALY, RAN, RAPGEF6, RARA, RASAL3, RASSF1, RASSF5, RBBP6, RBCK1, RBIS, RBL2, RBM42, RBM8A, RELA, RELB, RERE, REXO2, RFTN1, RGS19, RHOA, RHOF, RHOG, RHOH, RIGI, RIN3, RIPK1, RNASEK, RNF145, RNF149, RNF181, RNF187, RNF213, RNF216, RNF34, RNF5, RNPEPL1, RNPS1, RPAIN, RPL10, RPL10A, RPL11, RPL12, RPL13, RPL14, RPL15, RPL17, RPL18, RPL18A, RPL19, RPL21, RPL22, RPL22L1, RPL23A, RPL24, RPL27, RPL28, RPL29, RPL3, RPL30, RPL31, RPL32, RPL34, RPL35, RPL35A, RPL36, RPL36AL, RPL37, RPL37A, RPL38, RPL39, RPL4, RPL41, RPL5, RPL6, RPL7A, RPL8, RPL9, RPLP0, RPLP1, RPLP2, RPP21, RPP30, RPS10, RPS12, RPS13, RPS14, RPS15, RPS15A, RPS16, RPS18, RPS19, RPS19BP1, RPS2, RPS21, RPS23, RPS24, RPS25, RPS26, RPS27, RPS27A, RPS28, RPS29, RPS3, RPS3A, RPS4X, RPS4Y1, RPS5, RPS6, RPS6KA5, RPS7, RPS8, RPS9, RPSA, RRAGA, RRAS2, RSAD2, RSBN1L, RSL1D1, RSRP1, RSU1, RTF2, RTN4, RTP4, RUNX3, RWDD1, RYR3, S100A2, S100A6, SAA1, SACM1L, SAFB2, SAMD3, SAMD9, SAMD9L, SAMHD1, SAP18, SARAF, SASH3, SCAMP2, SCGB1A1, SCGB3A1, SCML4, SDF2, SDF2L1, SDF4, SDR39U1, SEC11A, SEC13, SEC61B, SEC62, SELENOF, SELENOH, SELENOK, SELENOW, SELL, SELPLG, SEMA4D, SENP6, SEPTIN1, SEPTIN6, SEPTIN7, SEPTIN9, SERF2, SERINC3, SERP1, SERPINB1, SERPINB2, SESN1, SF1, SF3A1, SF3A2, SF3B2, SF3B5, SF3B6, SGK1, SH2D1B, SH2D2A, SH3BGRL, SH3BGRL3, SH3GLB1, SH3KBP1, SHARPIN, SHFL, SHISA5, SHKBP1, SIGIRR, SIN3A, SIRAL2, SIRT7, SKA2, SKAP1, SKAP2, SKIL, SLA, SLA2, SLC10A3, SLC11A1, SLC16A3, SLC25A3, SLC25A39, SLC25A5, SLC25A6, SLC2A3, SLC35A4, SLC35E3, SLC38A5, SLC39A10, SLC71A1, SLFN5, SLITRK2, SLPI, SMAP1, SMARCB1, SMARCE1, SMDT1, SMIM10L1, SMIM26, SMIM29, SNAPIN, SNRNP35, SNRPD2, SNX20, SNX3, SNX5, SNX6, SOCS1, SOCS2, SON, SP100, SP110, SP140, SPAST, SPCS1, SPCS2, SPSB3, SQSTM1, SRP14, SRP9, SRPK2, SRSF1, SRSF5, SRSF9, SS18L2, SSR2, SSR4, SSTR2, ST13, ST3GAL5, ST6GAL1, STAMBP, STAP1, STARD3NL, STARD4, STAT4, STK17A, STMP1, STN1, STOM, STUB1, SUMF2, SUMO2, SUN2, SUPT4H1, SYK, SYNGR1, SYNGR2, SYNRG, SYTL3, TAF15, TAGAP, TAGLN2, TAP1, TAPBP, TAPBPL, TASOR, TBC1D10C, TBC1D5, TBCA, TBPL1, TBX21, TCIRG1, TENT5A, TERF2IP, TF, TFG, THBS1, THYN1, TIA1, TIGD1, TIMCC, TIMD4, TINF2, TLE5, TLN1, TM9SF2, TMA7, TMBIM4, TMC8, TMED9, TMEM109, TMEM126B, TMEM140, TMEM179B, TMEM18, TMEM219, TMEM223, TMEM243, TMEM258, TMEM35B, TMEM50A, TMEM9B, TMIGD2, TMSB10, TMSB4X, TMX4, TNFAIP3, TNFAIP8, TNFRSF18, TNFRSF4, TNFSF10, TNIP1, TNRC6A, TOB1, TOMM5, TOMM7, TOR1AIP2, TOR3A, TOX, TPI1, TPR, TPST2, TPT1, TRADD, TRAF1, TRAF3IP3, TRAFD1, TRANK1, TRAPPC1, TRAPPC6A, TRIM14, TRIM21, TRIM22, TRIM5, TRIR, TRMT112, TRPS1, TSC1, TSC22D4, TSPO, TSR2, TSSC4, TSTD1, TTC38, TTC39C, TTC7B, TWF2, TXK, TXNL1, TYROBP, TZMP1, U2AF2, UBA2, UBA52, UBAC2, UBB, UBC, UBE2A, UBE2B, UBE2D2, UBE2D3, UBE2I, UBE2J2, UBE2L6, UBE2N, UBE2S, UBE2V1, UBL5, UBL7, UBXN1, UFC1, UQCR10, UQCR11, UQCRB, URM1, USP11, USP18, UVRAG, UXT, VAMP4, VAMP8, VASP, VAV3, VCP, VDAC2, VMP1, VPS13B, VPS28, VPS36, VPS51, WAS, WASF2, WBP1, WDR1, WDR70, WDR73, WDR83OS, WFDC2, WIPF1, WNK1, XBP1, XCL1, XCL2, XPO1, YBX1, YWHAH, YY1AP1, ZAP70, ZBP1, ZBTB20, ZBTB7A, ZDHHC24, ZEB2, ZFAND2A, ZFAND2B, ZFP36L1, ZMAT2, ZNF26, ZNF267, ZNF397, ZNF428, ZNF445, ZNF511, ZNF524, ZNF600, ZNF683, ZNF714, ZNF800, ZNF808, ZNF891, ZNFX1, ZNG1B, ZYX
